Paper: PMC7561492 (part 2 of 3)
Source: Rummagene, which extracts columns of genes from supplementary tables. Genes are given as human symbols even where the study used another organism, and not in the table's order.

Column: mmc2.xlsx-WT_UT_UD_24_vs_WT_UT_ENDO_48-gene_id
Caption: As expected, vast changes in gene expression accompanied endoderm differentiation (Figure 4B and **Table S1**)  Table S1. Differentially Expressed Genes, Related to Figure 4
Genes (2231): AARS1 AASS ABCD1 ABCD4 ABHD12B ABHD16A ABHD17C ABHD3 ABLIM1 ABR ABTB1 ACACB ACAD8 ACADSB ACAP1 ACAT2 ACE ACKR3 ACLY ACOX3 ACP5 ACP6 ACSL1 ACSS2 ACSS3 ACTRT3 ACVR1 ACVR1B ACVR2A ADA2 ADAM17 ADAM19 ADAM22 ADAM23 ADAM8 ADAMTS10 ADAMTS12 ADAMTS2 ADAT2 ADCK1 ADCY1 ADCY2 ADCY5 ADCY6 ADCY8 ADCY9 ADCYAP1R1 ADD2 ADGRB2 ADGRG5 ADGRL1 ADORA1 ADORA2A ADPGK ADRA2C ADSS1 ADSS2 AEN AFAP1L1 AFF4 AGER AGFG2 AGL AGO4 AGPAT3 AGPS AHNAK AIG1 AIP AJAP1 AJUBA AK4 AKAP1 AKAP7 AKIP1 AKNA ALAD ALCAM ALDH18A1 ALDH2 ALDH6A1 ALKBH1 ALKBH8 ALPK3 ALPL AMD1 AMFR AMH AMIGO2 AMOTL2 AMT ANAPC4 ANG ANK3 ANKDD1A ANKHD1-EIF4EBP3 ANKMY2 ANKRD13B ANKRD26 ANKRD29 ANKRD33B ANKRD6 ANKS6 ANXA1 ANXA3 ANXA6 AP1M2 AP1S1 AP3S2 AP5B1 APBA2 APBB3 APLP2 APOBEC3D APOBEC3F APOE APPBP2 ARAP3 ARFGAP3 ARFGEF1 ARHGAP23 ARHGAP26 ARHGAP39 ARHGAP44 ARHGEF10 ARHGEF10L ARHGEF16 ARHGEF17 ARHGEF19 ARHGEF2 ARHGEF25 ARID3A ARID5A ARK2C ARL4A ARL4C ARL4D ARL6IP1 ARMC7 ARPIN ARRB2 ARRDC3 ARSL ARTN ASB13 ASCC3 ASGR1 ASNS ASPG ASPNAT ASS1 ASXL1 ATAT1 ATCAY ATG3 ATG4C ATOSB ATP11A ATP1A1 ATP1A3 ATP1B2 ATP2A3 ATP2B4 ATP5MC1 ATP6AP1 ATP6V0E2 ATP6V1B2 ATRNL1 AUH AXL AZIN2 B3GALT6 B3GAT1 B3GAT3 B3GLCT B3GNT2 B3GNT5 B4GALNT3 B4GALT1 B4GALT4 B4GALT6 BACE1 BAD BAG3 BAG6 BAHCC1 BAHD1 BAIAP2L2 BAIAP3 BAMBI BBS9 BCAM BCAR3 BCAS4 BCAT1 BCL2L1 BCL2L2 BCL7A BCL7C BCORL1 BEND3 BEND4 BEX1 BEX3 BHLHE40 BICD1 BIN1 BLACAT1 BLCAP BLOC1S2 BMAL2 BMF BMI1 BMPR2 BNIP3 BNIP3L BOLA3 BORCS5 BORCS6 BPNT2 BRD2 BRICD5 BRSK1 BST2 BTBD3 BTG2 BTN2A1 BTN2A2 BUB1B C10orf88 C10orf95 C13orf42 C19orf84 C1QTNF5 C1QTNF6 C1RL C1orf21 C1orf226 C22orf23 C2CD5 C6orf132 C8orf34 C8orf58 CA11 CA12 CA14 CA2 CACFD1 CACHD1 CACNA1B CACNA2D1 CACNB3 CACNG7 CACYBP CADM1 CADM2 CADPS2 CALB1 CALCOCO1 CALD1 CALM3 CAMK2D CAMK2N2 CAMKK1 CAMKK2 CANT1 CAP2 CAPN12 CAPN2 CARMIL1 CARNMT1 CARS1 CASK CASP3 CASP7 CASP8 CASP9 CASTOR1 CASTOR2 CAV1 CAV2 CAVIN1 CAVIN4 CBARP CBFB CBLC CBLN1 CBR3 CBX4 CC2D1B CCDC167 CCDC6 CCDC69 CCDC85C CCDC86 CCL2 CCND2 CCND3 CCNDBP1 CCNE1 CCNG2 CCNI CCSAP CD200 CD24 CD47 CD74 CD82 CD83 CD9 CD99 CDA CDC25A CDC42BPA CDC42EP1 CDC42EP4 CDC42EP5 CDC50B CDC6 CDCA7L CDH1 CDH2 CDH23 CDH24 CDH3 CDK17 CDK18 CDK5R1 CDKN1A CDKN1C CDKN2D CDO1 CDRT4 CDS2 CDYL CEBPZ CEBPZOS CELF2 CELSR2 CEP112 CEP170B CEP55 CER1 CERCAM CFAP20DC CFAP298 CFAP410 CFLAR CGN CHAC1 CHAC2 CHAF1A CHEK2 CHIC2 CHML CHMP1B CHMP3 CHMP7 CHN1 CHORDC1 CHRM3 CHST1 CHST10 CHST11 CHST12 CHST2 CHST6 CHST7 CHST9 CIART CIC CILP2 CIMAP3 CIPC CITED2 CKLF CLCN4 CLCN6 CLDN1 CLDN10 CLDN11 CLDN3 CLDN4 CLDN7 CLDND1 CLK1 CLK3 CLTB CLTCL1 CLU CLUH CMBL CMTM3 CNKSR2 CNKSR3 CNMD CNNM4 CNTFR CNTNAP2 CNTRL COBLL1 COCH COL13A1 COL16A1 COL1A1 COL1A2 COL23A1 COL26A1 COL27A1 COL4A1 COL4A2 COL4A5 COL4A6 COL5A1 COL5A2 COL6A1 COL6A2 COL7A1 COL9A2 COLEC12 COMMD10 COMMD3 COMT COQ3 COQ8A CORO1A COTL1 COX14 COX18 COX19 CP CPD CPE CPEB4 CPLANE1 CPLX1 CPNE7 CPT1A CPT1B CPXM1 CRACD CRACR2B CRAT CRB3 CREB3L1 CRELD1 CRIP1 CRIP3 CRTC3 CRYBG2 CRYBG3 CRYGD CSAD CSGALNACT2 CSRNP1 CSRP1 CTBS CTDSP1 CTHRC1 CTSC CTSZ CTU2 CUL1 CUL7 CUX2 CWC27 CYB5A CYB5D2 CYB5R1 CYB5R5 CYBRD1 CYFIP2 CYP1B1 CYP26A1 CYP27A1 CYP2S1 CYP51A1 CYTH2 DAB1 DACT2 DBNDD1 DBNDD2 DCAF13 DCAF17 DCBLD1 DCHS1 DCLK1 DCLRE1A DCTN3 DCTPP1 DCUN1D5 DDAH1 DDAH2 DDB2 DDIT4 DDRGK1 DDX25 DDX6 DEK DENND1C DENND6A DERA DGLUCY DHCR7 DHFR DHRS11 DHRS2 DHRS3 DHRS7B DHX33 DHX37 DIDO1 DIRAS1 DIXDC1 DKK1 DKK3 DLC1 DLG2 DLL1 DMAC1 DMPK DMTN DMWD DMXL2 DNAAF9 DNAJB2 DNAJB5 DNAJC1 DNAJC15 DNAJC6 DND1 DNMBP DNMT3B DOCK5 DPEP3 DPF1 DPH2 DPPA2 DPPA4 DPY19L1 DPYSL2 DPYSL3 DRC11 DSCC1 DSE DSEL DTL DTX1 DTX2 DUSP1 DUSP5 DUSP8 DVL2 DYDC2 DYNC1H1 DYRK1B DYSF E2F8 ECEL1 ECI2 EDARADD EDIL3 EEF1AKMT1 EEF1E1 EEF2K EEIG2 EFEMP1 EFEMP2 EFHD1 EFNA2 EFNA5 EFNB2 EFS EGFLAM EHBP1L1 EHHADH EHMT1 EIF1 EIF2AK4 EIF4A2 EIF4E3 EIF5A2 ELAVL2 ELF3 ELL2 ELMO1 ELMO3 EMB EMILIN1 EMILIN2 EML3 ENC1 ENDOV ENHO ENO2 ENPP1 ENTPD4 ENTPD5 EPAS1 EPB41L3 EPB41L4B EPCAM EPDR1 EPHA2 EPHA4 EPHB2 EPHB3 EPOR EPRS1 EPS8L2 ERAP1 ERBB2 ERFE ERGIC3 ERVMER34-1 ESCO2 ESPN ESRP1 ETS1 ETV1 ETV3 ETV4 EVA1B EXT1 F2RL1 F3 FAABTP FABP3 FABP5 FADS1 FADS2 FAM111B FAM13A FAM149A FAM162A FAM171A2 FAM177A1 FAM222A FAM222B FAM229A FAM229B FAM24B FAM43A FAM50A FAM89A FAM89B FAR2 FARP1 FARSB FASN FASTKD1 FASTKD2 FAXC FBLN1 FBLN5 FBN2 FBN3 FBRS FBXL5 FBXL7 FBXO17 FBXO34 FBXO41 FBXO6 FCHO1 FDPS FERMT2 FEZ1 FEZ2 FEZF1 FGD5 FGF19 FGF2 FGF4 FGF8 FGFBP3 FGFR3 FGFRL1 FHIP1A FHIP1B FHL1 FHL2 FHOD1 FIG4 FKBP9 FLNB FLNC FLRT2 FMNL1 FN1 FNDC11 FNDC4 FOXA3 FOXC1 FOXD3 FOXL2 FOXN3 FOXO4 FOXP4 FRAT2 FRMD4A FRMD8 FRRS1 FSCN1 FSD1 FST FSTL3 FSTL4 FTL FXR2 FXYD5 FYCO1 FZD2 FZD4 FZD7 FZD8 GAB2 GABARAPL1 GABRA5 GABRE GABRP GADD45A GADD45B GAL GAL3ST1 GAL3ST3 GAL3ST4 GALM GALNS GALNT12 GALNT13 GALNT14 GALNT7 GAP43 GARS1 GAS2L1 GAS7 GATA3 GATM GBA1 GBGT1 GBX2 GCNT1 GCNT2 GDAP1 GDAP1L1 GDE1 GDF11 GDF3 GDI1 GDNF GFPT2 GGCT GLB1L3 GLDC GLI1 GLI3 GLI4 GLIPR1L1 GLIPR2 GLRX GLTP GNA14 GNAL GNAZ GNE GNG10 GNG12 GNG2 GOLGA2 GOLGA8B GPATCH11 GPATCH4 GPC2 GPC3 GPC6 GPI GPLD1 GPM6B GPR108 GPR137C GPR160 GPR63 GPSM1 GPSM2 GPSM3 GPX7 GPX8 GRAMD2B GRB14 GRB7 GRHL2 GRID2 GRIK5 GRIN2D GRM2 GRM4 GRN GRTP1 GSDMB GSDMD GSTM4 GSTO1 GSTO2 GUCY1B1 GULP1 GVQW3 GYG1 GYPC H1-0 H1-2 H6PD HAAO HACD2 HAGH HAPLN3 HAPLN4 HAS2 HCN3 HDAC10 HDAC5 HDAC6 HEATR1 HECA HECW2 HEG1 HELLS HELZ2 HENMT1 HERC5 HERC6 HES1 HES4 HEXB HEXD HEY2 HGSNAT HHEX HHLA1 HID1 HILPDA HK1 HK2 HLA-B HLA-DPB1 HLA-E HMGCL HMGCR HMGCS1 HMGN5 HMOX1 HOOK1 HOOK3 HP1BP3 HPDL HPRT1 HS3ST3A1 HS6ST1 HSD17B11 HSD17B14 HSD17B7 HSF2 HSPA2 HSPA9 HSPE1 HTATIP2 HTRA1 HTRA3 HYAL1 HYAL3 HYCC1 HYCC2 ICA1 ICA1L ICAM1 ICAM3 ID2 ID3 ID4 IDH2 IDI1 IER3 IER5 IER5L IFITM1 IFNGR1 IFT140 IFT22 IFT25 IFT88 IGDCC3 IGF2 IGF2R IGFBP2 IGSF1 IGSF9 IGSF9B IKBIP IL13RA1 IL15 IL17RA IL17RC IL17RD IL34 IL6ST INAFM1 INAFM2 INF2 INKA2 INPP4A INPP5J INPPL1 INSIG1 INSYN1 IPO8 IQGAP2 IQSEC2 IRF1 IRS2 IRX2 IRX4 ISG15 ISOC2 ITGA2B ITGA3 ITGA5 ITGA6 ITGA7 ITGA9 ITGAV ITPK1 ITPR2 ITPRID2 ITPRIPL2 JADE1 JAG1 JAKMIP2 JARID2 JAZF1 JOSD2 JPH1 JUN JUND JUP KALRN KAT7 KATNAL2 KAZALD1 KBTBD7 KBTBD8 KCNC4 KCNG1 KCNIP2 KCNK12 KCNK5 KCNN1 KCNS3 KCTD11 KCTD13 KCTD14 KCTD2 KCTD21 KDF1 KDM6B KDM7A KDR KHK KHNYN KIF13B KIF1A KIF21A KIF21B KIF26A KIF9 KIFC2 KIFC3 KLC2 KLC3 KLF11 KLF15 KLF3 KLF6 KLF7 KLF8 KLHL2 KLHL24 KLHL7 KLK8 KLKB1 KLRG1 KLRG2 KMT5A KPTN KRT19 KRT8 KRTCAP3 L1CAM L2HGDH LAD1 LAMA1 LAMB1 LAMC3 LAMP2 LAPTM4A LAPTM4B LARGE2 LARS2 LATS2 LAYN LDB2 LDLR LDLRAD4 LDOC1 LEFTY1 LEMD1 LFNG LGALS12 LGALS3BP LGALS8 LGR4 LHFPL4 LIFR LIMA1 LIMD2 LIME1 LIN7B LINGO1 LIPA LIPE LIPG LMBR1L LMBRD1 LMF1 LMF2 LMO4 LMO7 LMX1B LNX1 LOC730098 LONRF1 LPAR1 LPAR2 LPAR3 LPCAT1 LPCAT4 LPGAT1 LPIN1 LRAT LRFN5 LRIG3 LRP10 LRP12 LRRC2 LRRC3 LRRC34 LRRC49 LRRC75B LRRC8D LRRN2 LSG1 LTBR LY6G5C LYAR LYN LYNX1 LYPD1 LZTS1 MACO1 MACROH2A1 MACROH2A2 MAD2L2 MAFF MAFG MAGED1 MAGI1 MAGI3 MALT1 MAML3 MAN1A1 MANEA MAP1LC3A MAP1LC3B2 MAP2K1 MAP2K6 MAP3K21 MAP3K3 MAP3K8 MAP3K9 MAP7D1 MAPK13 MAPK7 MAPK8 MAPKAP1 MAPRE3 MAPT MARCKS MARK1 MARK4 MARS2 MARVELD3 MAT2B MATCAP1 MATK MATN3 MB21D2 MBD6 MBOAT1 MCC MCCC1 MCCC2 MCF2L2 MCM3 MCM4 MCM5 MCOLN1 MCRIP2 MCUB MDFIC MED12L MED13L MED17 MED30 MEGF10 MEGF6 MEIS3 MELTF MERTK METTL18 METTL21A MEX3A MEX3B MFAP3L MFAP4 MFSD2A MGAT5 MGST1 MGST2 MID1 MID1IP1 MID2 MIDEAS MIOS MIS18A MIXL1 MLEC MLLT3 MLX MMAB MMP14 MMP15 MMP24 MMP9 MNS1 MOB3A MOB3B MOCS1 MON1A MPP2 MPP3 MPZL1 MRC2 MRM1 MRPL18 MRPL34 MRPL36 MRPS17 MRPS26 MRS2 MSANTD4 MSH2 MSMO1 MSN MT1E MT1F MT1X MT2A MTCL2 MTERF3 MTHFD2L MTHFR MTMR11 MTSS1 MUC12 MVD MXI1 MXRA8 MYADM MYBBP1A MYCN MYH14 MYL12A MYL9 MYLIP MYO5A MYORG MYOZ3 MYSM1 MZF1 N4BP3 NAA15 NAAA NAB1 NACAD NAGS NANOG NAP1L2 NAP1L3 NAT10 NATD1 NAV2 NBPF15 NCAM1 NCOA6 NCOA7 NDRG1 NDUFA5 NDUFAF4 NDUFAF7 NDUFV2 NECAP2 NECTIN1 NECTIN3 NEDD4L NEDD9 NEFL NEFM NEK7 NEK9 NENF NEO1 NETO1 NEU1 NEURL1B NFE2L3 NFIC NFKB2 NFKBIA NHLH2 NHLRC3 NHSL1 NHSL3 NICOL1 NINJ1 NIPAL3 NKAIN1 NKD1 NLGN2 NLGN4X NLN NMB NMI NMRK1 NMRK2 NMU NOC3L NOCT NOD1 NODAL NOL3 NOL6 NOP16 NOP53 NOS3 NOTUM NOVA1 NPC1 NPC2 NPR1 NPR2 NPTX1 NPTX2 NQO2 NR4A1 NR5A2 NR6A1 NRARP NRBP2 NREP NRIP1 NRP1 NRP2 NSG1 NSUN3 NSUN7 NTN1 NTN4 NTS NUAK1 NUDT14 NUDT18 NUDT6 NUP210 NUP35 NXN NXPE3 NYAP1 OAZ2 OBSCN OCLN ODAD2 ODC1 ODF2 OGDHL OLFML3 OPN3 OPTN ORAI3 OS9 OSBP2 OSBPL10 OSBPL3 OSCP1 OSGIN2 OTUD6B OTX2 OXCT1 OXTR P2RX4 P2RY1 P3H2 P4HA1 PABIR3 PABPC4L PACC1 PACS1 PAIP2B PAK1 PAK1IP1 PALB2 PALM PALM3 PAOX PAPSS2 PAQR8 PARP1 PARP11 PARP6 PARVA PAWR PBX1 PBXIP1 PCBP4 PCDH10 PCDH18 PCDH7 PCDHA10 PCDHGB4 PCDHGB7 PCGF1 PCGF5 PCK2 PCLAF PCMTD1 PCNA PCNX2 PCNX4 PCOLCE PCSK1N PCSK4 PCSK6 PCSK9 PDCD4 PDE3B PDE4A PDE4DIP PDE5A PDGFA PDGFB PDLIM3 PDLIM7 PDPN PDPR PEBP1 PECR PEG10 PELI1 PER3 PEX3 PFKFB3 PFKFB4 PGAP1 PGAP4 PGBD5 PGLS PHC1 PHC2 PHETA1 PHF19 PHF2 PHGDH PHKA1 PHKG1 PHLDA1 PHLDA3 PHLPP1 PHLPP2 PIANP PIAS2 PICALM PIF1 PIGG PIGH PIGQ PIK3CB PIK3IP1 PIK3R3 PIK3R5 PIKFYVE PILRB PIM2 PIM3 PIMREG PIP4K2A PIP4P2 PIPOX PITX2 PIWIL2 PJA1 PKDCC PKIA PKM PKP2 PLA2G6 PLAAT3 PLAAT5 PLAG1 PLAU PLBD1 PLCL2 PLEKHF1 PLEKHG4 PLEKHG4B PLEKHH3 PLEKHM1 PLOD2 PLP1 PLPP1 PLPP2 PLPP3 PLPPR3 PLS1 PLSCR1 PLSCR4 PLXNA3 PMAIP1 PMEL PMEPA1 PMM1 PMM2 PMP22 PNMA8A PNO1 PNPLA3 PNPT1 PNRC1 PODXL POLB POLE2 POLR1B POLR1G POLR3G POMT1 POMT2 POP1 POU5F1 PPFIBP1 PPIL1 PPL PPM1B PPM1H PPM1K PPP1R13B PPP1R13L PPP1R15A PPP1R18 PPP1R3F PPP1R9B PPP3CA PPP3CC PPRC1 PPT2 PRDM14 PRDM5 PRDX6 PRELID2 PREPL PREX1 PREX2 PRIM2 PRKAR1B PRKAR2B PRKD1 PRMT2IP PRMT3 PRMT6 PROB1 PROCR PRODH PROKR1 PROM1 PROS1 PROSER2 PRPS1 PRPS2 PRR15 PRR36 PRRX2 PRSS35 PRXL2A PSAT1 PSIP1 PSMB10 PSMD9 PSPH PSTK PSTPIP2 PTAR1 PTGES2 PTGIS PTGR1 PTK7 PTMS PTN PTPN21 PTPN4 PTPRG PTPRJ PTPRM PTPRZ1 PTS PUS1 PVR PXN PYCARD PYCR2 PYROXD2 QPCT RAB12 RAB15 RAB20 RAB29 RAB32 RAB38 RAB3C RAB4B RAB5B RAB6B RABGAP1L RABL2A RAC2 RAD51AP1 RAD51B RADIL RALGDS RALGPS1 RAP1GAP2 RARG RARRES2 RASAL2 RASD1 RASEF RASIP1 RASL10A RASL11A RASL11B RASL12 RASSF10 RASSF4 RASSF8 RBFOX3 RBM47 RBMS2 RBPJ RBPMS RBPMS2 RCAN2 RCL1 RDX REEP2 REEP4 RELB RELL2 REM2 REXO2 RGMA RGS14 RGS2 RGS5 RGS9 RHBDD2 RHEBL1 RHOB RHOBTB1 RHOBTB2 RHOBTB3 RHOC RHOD RHPN2 RIC1 RIC8B RIDA RILPL1 RINL RIOK3 RIOX2 RIPOR1 RMI2 RMND5B RND2 RND3 RNF103 RNF14 RNF150 RNF170 RNF19A RNLS RNPEPL1 ROR1 ROR2 RPF2 RPL22L1 RPL39L RPP25 RPRM RPS6KA3 RRAGB RRAGD RRAS RRBP1 RRM2B RRP12 RRP15 RRP9 RRS1 RSAD1 RSPH3 RTN4IP1 RUBCNL RUMY2 RUNX1T1 RUSC1 RUSC2 S100A10 S100A16 S100A6 S1PR1 S1PR3 SACK1H SALL2 SAMD11 SAMD12 SANBR SAP25 SARAF SATB1 SAXO6 SCAF11 SCAMP5 SCARA3 SCARF2 SCFD2 SCG3 SCGB3A2 SCN5A SCNN1A SCO1 SDC1 SDC2 SDHAF3 SDHD SEC24D SEL1L SEL1L3 SELENOP SEMA4A SEMA4B SEMA4C SEMA4D SEMA4G SEMA5A SEMA5B SEMA6A SEMA6B SEMA6C SEPHS1 SEPTIN3 SEPTIN4 SERINC1 SERINC3 SERPINB9 SERPINE1 SERPINE2 SERPINF1 SERPINI1 SERTAD2 SERTAD3 SESN1 SETD1B SETD7 SFN SFRP2 SGK1 SH2D2A SH2D5 SH3BGRL SH3BGRL3 SH3PXD2A SH3YL1 SHANK2 SHANK3 SHB SHC2 SHISAL2B SHROOM3 SHTN1 SIMC1 SIPA1L1 SIPA1L2 SIRPA SIRT2 SIX2 SIX3 SIX4 SKA3 SKIDA1 SKP2 SLAIN1 SLC12A4 SLC12A5 SLC12A8 SLC13A3 SLC16A10 SLC16A13 SLC16A3 SLC16A5 SLC17A5 SLC17A9 SLC18B1 SLC1A1 SLC1A3 SLC1A5 SLC1A6 SLC22A15 SLC22A23 SLC25A13 SLC25A14 SLC25A19 SLC25A21 SLC25A4 SLC25A53 SLC25A6 SLC26A11 SLC27A1 SLC27A6 SLC29A1 SLC2A3 SLC2A4RG SLC30A1 SLC35A3 SLC35D2 SLC35F6 SLC36A1 SLC36A4 SLC37A1 SLC38A12 SLC39A11 SLC39A14 SLC39A8 SLC3A2 SLC43A1 SLC43A3 SLC45A3 SLC4A11 SLC4A8 SLC66A2 SLC6A15 SLC6A6 SLC6A9 SLC71A1 SLC7A1 SLC7A2 SLC7A3 SLC7A8 SLC8A2 SLC8B1 SLC9A3 SLC9A5 SLCO1A2 SLCO2A1 SLCO4A1 SLFN13 SLFN5 SLIRP SLIT2 SMAD6 SMARCA2 SMARCD3 SMG6 SMIM1 SMIM24 SMIM3 SMN2 SMOX SMPD1 SMPDL3B SMYD2 SNAI1 SNAI3 SNAPC2 SNAPC5 SNCB SNX16 SNX25 SNX4 SOBP SOCS3 SORBS1 SORL1 SOX10 SOX13 SOX2 SP5 SPA17 SPACA6 SPAG4 SPARC SPATA13 SPATA2L SPATA7 SPC25 SPEG SPIN4 SPIRE2 SPMIP4 SPMIP5 SPP1 SPPL2A SPRED2 SPRY1 SPRY4 SPRYD7 SPSB4 SRC SRCIN1 SREK1IP1 SRGAP3 SRM SRPX SRR SRRM3 SRY SSBP2 SSH2 SSR2 SSX2IP ST14 ST3GAL3 ST6GAL2 ST7 STARD4 STAT5A STC1 STC2 STEAP1B STIL STK40 STOM STON2 STOX2 STRA6 STX12 STX5 SUFU SUGCT SULF1 SULF2 SUMF2 SUN2 SVIP SYN3 SYNE2 SYNE4 SYNGR1 SYNGR3 SYNJ2 SYS1 SYT1 SYT7 SYTL1 TACC2 TAMALIN TAOK2 TAP2 TAPBP TAPT1 TBC1D10A TBC1D20 TBC1D23 TBC1D25 TBC1D4 TBC1D8 TBCEL TBL2 TBX3 TBXT TCAF1 TCEA1 TCEAL2 TCEAL7 TCEAL9 TCF20 TCF7 TCHP TCIRG1 TCN2 TCP11L1 TCTN2 TDRP TEAD1 TENM4 TENT5B TEP1 TERF1 TERF2IP TERT TESC TEX10 TEX9 TFDP2 TFE3 TFPI TFPI2 TFRC TGFB1 TGFB1I1 TGFBI TGS1 THBS1 THEM4 THEM6 THG1L THNSL2 THTPA THY1 THYN1 TIAM1 TIMCC TIMM21 TIMM8A TIMP3 TIPARP TIPE1 TJP2 TLCD3B TLE3 TLNRD1 TM7SF3 TMBIM1 TMC6 TMCC1 TMCC2 TMEFF1 TMEM101 TMEM106C TMEM108 TMEM131 TMEM135 TMEM150C TMEM154 TMEM177 TMEM191B TMEM200A TMEM263 TMEM268 TMEM35B TMEM38A TMEM47 TMEM54 TMEM63A TMEM87B TMEM97 TMLHE TMPRSS11E TMSB10 TMSB15A TMSB15B TMX1 TNFAIP1 TNFRSF10C TNFRSF11A TNFRSF21 TNFSF13 TNIK TNRC18 TNS1 TNS2 TNS3 TOLLIP TOM1L1 TOM1L2 TOMM20 TOMM40L TOX2 TOX3 TP53BP1 TP53BP2 TP53I11 TP53INP1 TP53INP2 TPD52 TPGS1 TPP1 TRABD2A TRABD2B TRAF3IP2 TRAF5 TRAM2 TRDMT1 TRDN TREH TRIB2 TRIM11 TRIM2 TRIM21 TRIM22 TRIM25 TRIM36 TRIM45 TRIM46 TRIM56 TRIM6 TRIM69 TRIM71 TRIML2 TRIO TRIP10 TRIP4 TRMO TRMT11 TRMT44 TRMT61A TRMT61B TRO TRPA1 TRUB1 TSEN54 TSHZ1 TSHZ3 TSKU TSLIG3A TSPAN12 TSPAN13 TSPAN18 TSPAN5 TST TSTD2 TTC12 TTC13 TTC17 TTC3 TTC39A TTC39C TTI1 TTLL12 TUBA1A TUBA4A TUBB2A TUBB3 TUBE1 TUFT1 TUSC1 TUT4 TVP23C TWNK TWSG1 TXLNG UBE2L6 UCHL1 UCHL3 UGP2 UGT3A2 UGT8 UHRF2 ULK2 UMPS UNC13A UNC50 UNC5B UNC5D UNC93B1 UNG UPP1 URB1 URB2 USB1 USO1 USP28 USP3 USP30 USP32 USP44 USP45 USP51 UTF1 UTP15 UTP4 VAMP5 VAMP8 VANGL1 VASH1 VASH2 VASN VDAC2 VIM VIPR1 VIPR2 VLDLR VOPP1 VSIG10 WBP2 WDCP WDFY2 WDHD1 WDPCP WDR12 WDR13 WDR35 WDR36 WDR43 WDR45 WDR46 WDR62 WDR77 WFDC2 WHRN WIPF1 WIPF3 WLS WNK2 WNT3 WNT5A WSB1 WSCD1 WTIP WWC1 WWOX WWTR1 XKR8 XNDC1N XPO6 XPOT YBX2 YPEL3 YPEL5 ZBTB10 ZBTB12 ZBTB14 ZBTB21 ZBTB22 ZBTB24 ZBTB3 ZBTB40 ZBTB42 ZC3H12A ZC3H6 ZC3HAV1 ZCCHC24 ZDHHC1 ZDHHC22 ZDHHC23 ZFP36 ZFP36L2 ZFP42 ZFP57 ZFPM1 ZFTA ZHX1 ZHX2 ZIC2 ZIC3 ZKSCAN2 ZNF18 ZNF215 ZNF217 ZNF219 ZNF239 ZNF274 ZNF316 ZNF329 ZNF33B ZNF354A ZNF354B ZNF37A ZNF398 ZNF446 ZNF468 ZNF48 ZNF485 ZNF512 ZNF517 ZNF518B ZNF521 ZNF555 ZNF571 ZNF589 ZNF600 ZNF608 ZNF629 ZNF653 ZNF674 ZNF730 ZNF740 ZNF764 ZNF770 ZNF792 ZNF800 ZNF823 ZNF836 ZNF844 ZNF862 ZNF878 ZNF883 ZNRF3 ZSCAN1 ZSCAN18 ZSCAN31 ZSWIM4 ZSWIM5 ZSWIM6 ZSWIM8 ZXDB

Column: mmc2.xlsx-WT_UT_UD_24_vs_WT_UT_ENDO_48-gene
Caption: As expected, vast changes in gene expression accompanied endoderm differentiation (Figure 4B and **Table S1**)  Table S1. Differentially Expressed Genes, Related to Figure 4
Genes (2235): AARS1 AASS ABCD1 ABCD4 ABHD12B ABHD16A ABHD17C ABHD3 ABLIM1 ABR ABTB1 ACACB ACAD8 ACADSB ACAP1 ACAT2 ACE ACKR3 ACLY ACOX3 ACP5 ACP6 ACSL1 ACSS2 ACSS3 ACTRT3 ACVR1 ACVR1B ACVR2A ADA2 ADAM17 ADAM19 ADAM22 ADAM23 ADAM8 ADAMTS10 ADAMTS12 ADAMTS2 ADAT2 ADCK1 ADCY1 ADCY2 ADCY5 ADCY6 ADCY8 ADCY9 ADCYAP1R1 ADD2 ADGRB2 ADGRG5 ADGRL1 ADORA1 ADORA2A ADPGK ADRA2C ADSS1 ADSS2 AEN AFAP1L1 AFF4 AGER AGFG2 AGL AGO4 AGPAT3 AGPS AHNAK AIG1 AIP AJAP1 AJUBA AK4 AKAP1 AKAP7 AKIP1 AKNA ALAD ALCAM ALDH18A1 ALDH2 ALDH6A1 ALKBH1 ALKBH8 ALPK3 ALPL AMD1 AMFR AMH AMIGO2 AMOTL2 AMT ANAPC4 ANG ANK3 ANKDD1A ANKHD1-EIF4EBP3 ANKMY2 ANKRD13B ANKRD26 ANKRD29 ANKRD33B ANKRD6 ANKS6 ANXA1 ANXA3 ANXA6 AP1M2 AP1S1 AP3S2 AP5B1 APBA2 APBB3 APLP2 APOBEC3D APOBEC3F APOE APPBP2 ARAP3 ARFGAP3 ARFGEF1 ARHGAP23 ARHGAP26 ARHGAP39 ARHGAP42 ARHGAP44 ARHGEF10 ARHGEF10L ARHGEF16 ARHGEF17 ARHGEF19 ARHGEF2 ARHGEF25 ARID3A ARID5A ARK2C ARL4A ARL4C ARL4D ARL6IP1 ARMC7 ARPIN ARRB2 ARRDC3 ARSL ARTN ASB13 ASCC3 ASGR1 ASNS ASPG ASPNAT ASS1 ASXL1 ATAT1 ATCAY ATG3 ATG4C ATOSB ATP11A ATP1A1 ATP1A3 ATP1B2 ATP2A3 ATP2B4 ATP5MC1 ATP6AP1 ATP6V0E2 ATP6V1B2 ATRNL1 AUH AXL AZIN2 B3GALT6 B3GAT1 B3GAT3 B3GLCT B3GNT2 B3GNT5 B4GALNT3 B4GALT1 B4GALT4 B4GALT6 BACE1 BAD BAG3 BAG6 BAHCC1 BAHD1 BAIAP2L2 BAIAP3 BAMBI BBS9 BCAM BCAR3 BCAS4 BCAT1 BCL2L1 BCL2L2 BCL7A BCL7C BCORL1 BEND3 BEND4 BEX1 BEX3 BHLHE40 BICD1 BIN1 BLACAT1 BLCAP BLOC1S2 BMAL2 BMF BMI1 BMPR2 BNIP3 BNIP3L BOLA3 BORCS5 BORCS6 BPNT2 BRD2 BRICD5 BRSK1 BST2 BTBD3 BTG2 BTN2A1 BTN2A2 BUB1B C10orf88 C10orf95 C13orf42 C19orf84 C1QTNF5 C1QTNF6 C1RL C1orf21 C1orf226 C22orf23 C2CD5 C6orf132 C8orf34 C8orf58 CA11 CA12 CA14 CA2 CACFD1 CACHD1 CACNA1B CACNA2D1 CACNB3 CACNG7 CACYBP CADM1 CADM2 CADPS2 CALB1 CALCOCO1 CALD1 CALM2 CAMK2D CAMK2N2 CAMKK1 CAMKK2 CANT1 CAP2 CAPN12 CAPN2 CARMIL1 CARNMT1 CARS1 CASK CASP3 CASP7 CASP8 CASP9 CASTOR1 CASTOR2 CAV1 CAV2 CAVIN1 CAVIN4 CBARP CBFB CBLC CBLN1 CBR3 CBX4 CC2D1B CCDC167 CCDC6 CCDC69 CCDC85C CCDC86 CCL2 CCND2 CCND3 CCNDBP1 CCNE1 CCNG2 CCNI CCSAP CD200 CD24 CD47 CD74 CD82 CD83 CD9 CD99 CDA CDC25A CDC42BPA CDC42EP1 CDC42EP4 CDC42EP5 CDC50B CDC6 CDCA7L CDH1 CDH2 CDH23 CDH24 CDH3 CDK17 CDK18 CDK5R1 CDKN1A CDKN1C CDKN2D CDO1 CDRT4 CDS2 CDYL CEBPZ CEBPZOS CELF2 CELSR2 CEP112 CEP170B CEP55 CER1 CERCAM CFAP20DC CFAP298 CFAP410 CFLAR CGN CHAC1 CHAC2 CHAF1A CHEK2 CHIC2 CHML CHMP1B CHMP3 CHMP7 CHN1 CHN2 CHORDC1 CHRM3 CHST1 CHST10 CHST11 CHST12 CHST2 CHST6 CHST7 CHST9 CIART CIC CILP2 CIMAP3 CIPC CITED2 CKLF CLCN4 CLCN6 CLDN1 CLDN10 CLDN11 CLDN3 CLDN4 CLDN7 CLDND1 CLK1 CLK3 CLTB CLTCL1 CLU CLUH CMBL CMTM3 CNKSR2 CNKSR3 CNMD CNNM4 CNTFR CNTNAP2 CNTRL COBLL1 COCH COL13A1 COL16A1 COL1A1 COL1A2 COL23A1 COL26A1 COL27A1 COL4A1 COL4A2 COL4A5 COL4A6 COL5A1 COL5A2 COL6A1 COL6A2 COL7A1 COL9A2 COLEC12 COMMD10 COMMD3 COMT COQ3 COQ8A CORO1A COTL1 COX14 COX18 COX19 CP CPD CPE CPEB4 CPLANE1 CPLX1 CPNE7 CPT1A CPT1B CPXM1 CRACD CRACR2B CRAT CRB3 CREB3L1 CRELD1 CRIP1 CRIP3 CRTC3 CRYBG2 CRYBG3 CRYGD CSAD CSGALNACT2 CSRNP1 CSRP1 CTBS CTDSP1 CTHRC1 CTSC CTSZ CTU2 CUL1 CUL7 CUX2 CWC27 CYB5A CYB5D2 CYB5R1 CYB5R5 CYBRD1 CYFIP2 CYP1B1 CYP26A1 CYP27A1 CYP2S1 CYP51A1 CYTH2 DAB1 DACT2 DBNDD1 DBNDD2 DCAF13 DCAF17 DCBLD1 DCHS1 DCLK1 DCLRE1A DCTN3 DCTPP1 DCUN1D5 DDAH1 DDAH2 DDB2 DDIT4 DDRGK1 DDX25 DDX6 DEK DENND1C DENND6A DERA DGLUCY DHCR7 DHFR DHRS11 DHRS2 DHRS3 DHRS7B DHX33 DHX37 DIDO1 DIRAS1 DIXDC1 DKK1 DKK3 DLC1 DLG2 DLL1 DMAC1 DMPK DMTN DMWD DMXL2 DNAAF9 DNAJB2 DNAJB5 DNAJC1 DNAJC15 DNAJC6 DND1 DNMBP DNMT3B DOCK5 DPEP3 DPF1 DPH2 DPPA2 DPPA4 DPY19L1 DPYSL2 DPYSL3 DRC11 DSCC1 DSE DSEL DTL DTX1 DTX2 DUSP1 DUSP5 DUSP8 DVL2 DYDC2 DYNC1H1 DYRK1B DYSF E2F8 ECEL1 ECI2 EDARADD EDIL3 EEF1AKMT1 EEF1E1 EEF2K EEIG2 EFEMP1 EFEMP2 EFHD1 EFNA2 EFNA5 EFNB2 EFS EGFLAM EHBP1L1 EHHADH EHMT1 EIF1 EIF2AK4 EIF4A2 EIF4E3 EIF5A2 ELAVL2 ELF3 ELL2 ELMO1 ELMO3 EMB EMILIN1 EMILIN2 EML3 ENC1 ENDOV ENHO ENO2 ENPP1 ENTPD4 ENTPD5 EPAS1 EPB41L3 EPB41L4B EPCAM EPDR1 EPHA2 EPHA4 EPHB2 EPHB3 EPOR EPRS1 EPS8L2 ERAP1 ERBB2 ERFE ERGIC3 ERVMER34-1 ESCO2 ESPN ESRP1 ETS1 ETV1 ETV3 ETV4 EVA1B EXT1 F2RL1 F3 FAABTP FABP3 FABP5 FADS1 FADS2 FAM111B FAM13A FAM149A FAM162A FAM171A2 FAM177A1 FAM222A FAM222B FAM229A FAM229B FAM24B FAM43A FAM50A FAM89A FAM89B FAR2 FARP1 FARSB FASN FASTKD1 FASTKD2 FAXC FBLN1 FBLN5 FBN2 FBN3 FBRS FBXL5 FBXL7 FBXO17 FBXO34 FBXO41 FBXO6 FCHO1 FDPS FERMT2 FEZ1 FEZ2 FEZF1 FGD5 FGF19 FGF2 FGF4 FGF8 FGFBP3 FGFR3 FGFRL1 FHIP1A FHIP1B FHL1 FHL2 FHOD1 FIG4 FKBP9 FLNB FLNC FLRT2 FMNL1 FN1 FNDC11 FNDC4 FOXA3 FOXC1 FOXD3 FOXL2 FOXN3 FOXO4 FOXP4 FRAT2 FRMD4A FRMD8 FRRS1 FSCN1 FSD1 FST FSTL3 FSTL4 FTL FXR2 FXYD5 FYCO1 FZD2 FZD4 FZD7 FZD8 GAB2 GABARAPL1 GABRA5 GABRE GABRP GADD45A GADD45B GAL GAL3ST1 GAL3ST3 GAL3ST4 GALM GALNS GALNT12 GALNT13 GALNT14 GALNT7 GAP43 GAS2L1 GAS7 GATA3 GATM GBA1 GBGT1 GBX2 GCNT1 GCNT2 GDAP1 GDAP1L1 GDE1 GDF11 GDF3 GDI1 GDNF GFPT2 GGCT GLB1L3 GLDC GLI1 GLI3 GLI4 GLIPR1L1 GLIPR2 GLRX GLTP GNA14 GNAL GNAZ GNE GNG10 GNG12 GNG2 GOLGA2 GOLGA8B GPATCH11 GPATCH4 GPC2 GPC3 GPC6 GPI GPLD1 GPM6B GPR108 GPR137C GPR160 GPR63 GPSM1 GPSM2 GPSM3 GPX7 GPX8 GRAMD2B GRB14 GRB7 GRHL2 GRID2 GRIK5 GRIN2D GRM2 GRM4 GRN GRTP1 GSDMB GSDMD GSTM4 GSTO1 GSTO2 GUCY1B1 GULP1 GVQW3 GYG1 GYPC H1-0 H1-2 H6PD HAAO HACD2 HAGH HAPLN3 HAPLN4 HAS2 HCN3 HDAC10 HDAC5 HDAC6 HEATR1 HECA HECW2 HEG1 HELLS HELZ2 HENMT1 HERC5 HERC6 HES1 HES4 HEXB HEXD HEY2 HGSNAT HHEX HHLA1 HID1 HILPDA HK1 HK2 HLA-B HLA-DPB1 HLA-E HMGCL HMGCR HMGCS1 HMGN5 HMOX1 HOOK1 HOOK3 HP1BP3 HPDL HPRT1 HS3ST3B1 HS6ST1 HSD17B11 HSD17B14 HSD17B7 HSF2 HSPA2 HSPA9 HSPE1 HTATIP2 HTRA1 HTRA3 HYAL1 HYAL3 HYCC1 HYCC2 ICA1 ICA1L ICAM1 ICAM3 ID2 ID3 ID4 IDH2 IDI1 IER3 IER5 IER5L IFITM1 IFNGR1 IFT140 IFT22 IFT25 IFT88 IGDCC3 IGF2 IGF2R IGFBP2 IGSF1 IGSF9 IGSF9B IKBIP IL13RA1 IL15 IL17RA IL17RC IL17RD IL34 IL6ST INAFM1 INAFM2 INF2 INKA2 INPP4A INPP5J INPPL1 INSIG1 INSYN1 IPO8 IQGAP2 IQSEC2 IRF1 IRS2 IRX2 IRX4 ISG15 ISOC2 ITGA2B ITGA3 ITGA5 ITGA6 ITGA7 ITGA9 ITGAV ITPK1 ITPR2 ITPRID2 ITPRIPL2 JADE1 JAG1 JAKMIP2 JARID2 JAZF1 JOSD2 JPH1 JUN JUND JUP KALRN KAT7 KATNAL2 KAZALD1 KBTBD7 KBTBD8 KCNC4 KCNG1 KCNIP2 KCNK12 KCNK5 KCNN1 KCNS3 KCTD11 KCTD13 KCTD14 KCTD2 KCTD21 KDF1 KDM6B KDM7A KDR KHK KHNYN KIF13B KIF1A KIF21A KIF21B KIF26A KIF9 KIFC2 KIFC3 KLC2 KLC3 KLF11 KLF15 KLF3 KLF6 KLF7 KLF8 KLHL2 KLHL24 KLHL7 KLK8 KLKB1 KLRG1 KLRG2 KMT5A KPTN KRT19 KRT8 KRTCAP3 L1CAM L2HGDH LAD1 LAMA1 LAMB1 LAMC3 LAMP2 LAPTM4A LAPTM4B LARGE2 LARS2 LATS2 LAYN LDB2 LDLR LDLRAD4 LDOC1 LEFTY1 LEMD1 LFNG LGALS12 LGALS3BP LGALS8 LGR4 LHFPL4 LIFR LIMA1 LIMD2 LIME1 LIN7B LINGO1 LIPA LIPE LIPG LMBR1L LMBRD1 LMF1 LMF2 LMO4 LMO7 LMX1B LNX1 LOC730098 LONRF1 LPAR1 LPAR2 LPAR3 LPCAT1 LPCAT4 LPGAT1 LPIN1 LRAT LRFN5 LRIG3 LRP10 LRP12 LRRC2 LRRC3 LRRC34 LRRC49 LRRC75B LRRC8D LRRN2 LSG1 LTBR LY6G5C LYAR LYN LYNX1 LYPD1 LZTS1 MACO1 MACROH2A1 MACROH2A2 MAD2L2 MAFF MAFG MAGED1 MAGI1 MAGI3 MALT1 MAML3 MAN1A1 MANEA MAP1LC3A MAP1LC3B2 MAP2K1 MAP2K6 MAP3K21 MAP3K3 MAP3K8 MAP3K9 MAP7D1 MAPK13 MAPK7 MAPK8 MAPKAP1 MAPRE3 MAPT MARCKS MARK1 MARK4 MARS2 MARVELD3 MAT2B MATCAP1 MATK MATN3 MB21D2 MBD6 MBOAT1 MCC MCCC1 MCCC2 MCF2L2 MCM3 MCM4 MCM5 MCOLN1 MCRIP2 MCUB MDFIC MED12L MED13L MED17 MED30 MEGF10 MEGF6 MEIS3 MELTF MERTK METTL18 METTL21A MEX3A MEX3B MFAP3L MFAP4 MFSD2A MGAT5 MGST1 MGST2 MID1 MID1IP1 MID2 MIDEAS MIOS MIS18A MIXL1 MLEC MLLT3 MLX MMAB MMP14 MMP15 MMP24 MMP9 MNS1 MOB3A MOB3B MOCS1 MON1A MPP2 MPP3 MPZL1 MRC2 MRM1 MRPL18 MRPL34 MRPL36 MRPS17 MRPS26 MRS2 MSANTD4 MSH2 MSMO1 MSN MT1E MT1F MT1X MT2A MTCL2 MTERF3 MTHFD2L MTHFR MTMR11 MTSS1 MUC12 MVD MXI1 MXRA8 MYADM MYBBP1A MYCN MYH14 MYL12A MYL9 MYLIP MYO5A MYORG MYOZ3 MYSM1 MZF1 N4BP3 NAA15 NAAA NAB1 NACAD NAGS NANOG NAP1L2 NAP1L3 NAT10 NATD1 NAV2 NBL1 NBPF15 NCAM1 NCOA6 NCOA7 NDRG1 NDUFA5 NDUFAF4 NDUFAF7 NDUFV2 NECAP2 NECTIN1 NECTIN3 NEDD4L NEDD9 NEFL NEFM NEK7 NEK9 NENF NEO1 NETO1 NEU1 NEURL1B NFE2L3 NFIC NFKB2 NFKBIA NHLH2 NHLRC3 NHSL1 NHSL3 NICOL1 NINJ1 NIPAL3 NKAIN1 NKD1 NLGN2 NLGN4X NLN NMB NMI NMRK1 NMRK2 NMU NOC3L NOCT NOD1 NODAL NOL3 NOL6 NOP16 NOP53 NOS3 NOTUM NOVA1 NPC1 NPC2 NPR1 NPR2 NPTX1 NPTX2 NQO2 NR4A1 NR5A2 NR6A1 NRARP NRBP2 NREP NRIP1 NRP1 NRP2 NSG1 NSUN3 NSUN7 NTN1 NTN4 NTS NUAK1 NUDT14 NUDT18 NUDT6 NUP210 NUP35 NXN NXPE3 NYAP1 OAZ2 OBSCN OCLN ODAD2 ODC1 ODF2 OGDHL OLFML3 OPN3 OPTN ORAI3 OS9 OSBP2 OSBPL10 OSBPL3 OSCP1 OSGIN2 OTUD6B OTX2 OXCT1 OXTR P2RX4 P2RY1 P3H2 P4HA1 PABIR3 PABPC4L PACC1 PACS1 PAIP2B PAK1 PAK1IP1 PAK6 PALB2 PALM PALM2AKAP2 PALM3 PAOX PAPSS2 PAQR8 PARP1 PARP11 PARP6 PARVA PAWR PBX1 PBXIP1 PCBP4 PCDH10 PCDH18 PCDH7 PCDHA10 PCDHGB4 PCDHGB7 PCGF1 PCGF5 PCK2 PCLAF PCMTD1 PCNA PCNX2 PCNX4 PCOLCE PCSK1N PCSK4 PCSK6 PCSK9 PDCD4 PDE3B PDE4A PDE4DIP PDE5A PDGFA PDGFB PDLIM3 PDLIM7 PDPN PDPR PEBP1 PECR PEG10 PELI1 PER3 PEX3 PFKFB3 PFKFB4 PGAP1 PGAP4 PGBD5 PGLS PHC1 PHC2 PHETA1 PHF19 PHF2 PHGDH PHKA1 PHKG1 PHLDA1 PHLDA3 PHLPP1 PHLPP2 PIANP PIAS2 PICALM PIF1 PIGG PIGH PIGQ PIK3CB PIK3IP1 PIK3R3 PIK3R5 PIKFYVE PILRB PIM2 PIM3 PIMREG PIP4K2A PIP4P2 PIPOX PITX2 PIWIL2 PJA1 PKDCC PKIA PKM PKP2 PLA2G6 PLAAT3 PLAAT5 PLAG1 PLAU PLBD1 PLCL2 PLEKHF1 PLEKHG4 PLEKHG4B PLEKHH3 PLEKHM1 PLOD2 PLP1 PLPP1 PLPP2 PLPP3 PLPPR3 PLS1 PLSCR1 PLSCR4 PLXNA3 PMAIP1 PMEL PMEPA1 PMM1 PMM2 PMP22 PNMA8A PNO1 PNPLA3 PNPT1 PNRC1 PODXL POLB POLE2 POLR1B POLR1G POLR3G POMT1 POMT2 POP1 POU5F1 PPFIBP1 PPIL1 PPL PPM1B PPM1H PPM1K PPP1R13B PPP1R13L PPP1R15A PPP1R18 PPP1R3F PPP1R9B PPP3CA PPP3CC PPRC1 PPT2 PRDM14 PRDM5 PRDX6 PRELID2 PREPL PREX1 PREX2 PRIM2 PRKAR1B PRKAR2B PRKD1 PRMT2IP PRMT3 PRMT6 PROB1 PROCR PRODH PROKR1 PROM1 PROS1 PROSER2 PRPS1 PRPS2 PRR15 PRR36 PRRX2 PRSS35 PRXL2A PSAT1 PSIP1 PSMB10 PSMD9 PSPH PSTK PSTPIP2 PTAR1 PTGES2 PTGIS PTGR1 PTK7 PTMS PTN PTPN21 PTPN4 PTPRG PTPRJ PTPRM PTPRZ1 PTS PUS1 PVR PXN PYCARD PYCR2 PYROXD2 QPCT RAB12 RAB15 RAB20 RAB29 RAB32 RAB38 RAB3C RAB4B RAB5B RAB6B RABGAP1L RABL2A RAC2 RAD51AP1 RAD51B RADIL RALGDS RALGPS1 RAP1GAP2 RARG RARRES2 RASAL2 RASD1 RASEF RASIP1 RASL10A RASL11A RASL11B RASL12 RASSF10 RASSF4 RASSF8 RBFOX3 RBM47 RBMS2 RBPJ RBPMS RBPMS2 RCAN2 RCL1 RDX REEP2 REEP4 RELB RELL2 REM2 REXO2 RGMA RGS14 RGS2 RGS5 RGS9 RHBDD2 RHEBL1 RHOB RHOBTB1 RHOBTB2 RHOBTB3 RHOC RHOD RHPN2 RIC1 RIC8B RIDA RILPL1 RINL RIOK3 RIOX2 RIPOR1 RMI2 RMND5B RND2 RND3 RNF103 RNF14 RNF150 RNF170 RNF19A RNLS RNPEPL1 ROR1 ROR2 RPF2 RPL22L1 RPL39L RPP25 RPRM RPS6KA3 RRAGB RRAGD RRAS RRBP1 RRM2B RRP12 RRP15 RRP9 RRS1 RSAD1 RSPH3 RTN4IP1 RUBCNL RUMY2 RUNX1T1 RUSC1 RUSC2 S100A10 S100A16 S100A6 S1PR1 S1PR3 SACK1H SALL2 SAMD11 SAMD12 SANBR SAP25 SARAF SATB1 SAXO6 SCAF11 SCAMP5 SCARA3 SCARF2 SCFD2 SCG3 SCGB3A2 SCN5A SCNN1A SCO1 SDC1 SDC2 SDHAF3 SDHD SEC24D SEL1L SEL1L3 SELENOP SEMA4A SEMA4B SEMA4C SEMA4D SEMA4G SEMA5A SEMA5B SEMA6A SEMA6B SEMA6C SEPHS1 SERINC1 SERINC3 SERPINB9 SERPINE1 SERPINE2 SERPINF1 SERPINI1 SERTAD2 SERTAD3 SESN1 SETD1B SETD7 SFN SFRP2 SGK1 SH2D2A SH2D5 SH3BGRL SH3BGRL3 SH3PXD2A SH3YL1 SHANK2 SHANK3 SHB SHC2 SHISAL2B SHROOM3 SHTN1 SIMC1 SIPA1L1 SIPA1L2 SIRPA SIRT2 SIX2 SIX3 SIX4 SKA3 SKIDA1 SKP2 SLAIN1 SLC12A4 SLC12A5 SLC12A8 SLC13A3 SLC16A10 SLC16A13 SLC16A3 SLC16A5 SLC17A5 SLC17A9 SLC18B1 SLC1A1 SLC1A3 SLC1A5 SLC1A6 SLC22A15 SLC22A23 SLC25A13 SLC25A14 SLC25A19 SLC25A21 SLC25A4 SLC25A53 SLC25A6 SLC26A11 SLC27A1 SLC27A6 SLC29A1 SLC2A3 SLC2A4RG SLC30A1 SLC35A3 SLC35D2 SLC35F6 SLC36A1 SLC36A4 SLC37A1 SLC38A12 SLC39A11 SLC39A14 SLC39A8 SLC3A2 SLC43A1 SLC43A3 SLC45A3 SLC4A11 SLC4A8 SLC66A2 SLC6A15 SLC6A6 SLC6A9 SLC71A1 SLC7A1 SLC7A2 SLC7A3 SLC7A8 SLC8A2 SLC8B1 SLC9A3 SLC9A5 SLCO1A2 SLCO2A1 SLCO4A1 SLFN13 SLFN5 SLIRP SLIT2 SMAD6 SMARCA2 SMARCD3 SMG6 SMIM1 SMIM24 SMIM3 SMN1 SMOX SMPD1 SMPDL3B SMYD2 SNAI1 SNAI3 SNAPC2 SNAPC5 SNCB SNX16 SNX25 SNX4 SOBP SOCS3 SORBS1 SORL1 SOX10 SOX13 SOX2 SP5 SPA17 SPACA6 SPAG4 SPARC SPATA13 SPATA2L SPATA7 SPC25 SPEG SPIN4 SPIRE2 SPMIP4 SPMIP5 SPP1 SPPL2A SPRED2 SPRY1 SPRY4 SPRYD7 SPSB4 SRC SRCIN1 SREK1IP1 SRGAP3 SRM SRPX SRR SRRM3 SRY SSBP2 SSH2 SSR2 SSX2IP ST14 ST3GAL3 ST6GAL2 ST7 STARD4 STAT5A STC1 STC2 STEAP1B STIL STK40 STOM STON2 STOX2 STRA6 STX12 STX5 SUFU SUGCT SULF1 SULF2 SUMF2 SUN2 SVIP SYN3 SYNE2 SYNE4 SYNGR1 SYNGR3 SYNJ2 SYS1 SYT1 SYT7 SYTL1 TACC2 TAMALIN TAOK2 TAP2 TAPBP TAPT1 TBC1D10A TBC1D20 TBC1D23 TBC1D25 TBC1D4 TBC1D8 TBCEL TBL2 TBX3 TBXT TCAF1 TCEA1 TCEAL2 TCEAL7 TCEAL9 TCF20 TCF7 TCHP TCIRG1 TCN2 TCP11L1 TCTN2 TDRP TEAD1 TENM4 TENT5B TEP1 TERF1 TERF2IP TERT TESC TEX10 TEX9 TFDP2 TFE3 TFPI TFPI2 TFRC TGFB1 TGFB1I1 TGFBI TGS1 THBS1 THEM4 THEM6 THG1L THNSL2 THTPA THY1 THYN1 TIAM1 TIMCC TIMM21 TIMM8A TIMP3 TIPARP TIPE1 TJP2 TLCD3B TLE3 TLNRD1 TM7SF3 TMBIM1 TMC6 TMCC1 TMCC2 TMEFF1 TMEM101 TMEM106C TMEM108 TMEM131 TMEM135 TMEM150C TMEM154 TMEM177 TMEM191B TMEM200A TMEM263 TMEM268 TMEM35B TMEM38A TMEM47 TMEM54 TMEM63A TMEM87B TMEM97 TMLHE TMPRSS11E TMSB10 TMSB15A TMSB15B TMX1 TNFAIP1 TNFRSF10C TNFRSF11A TNFRSF21 TNFSF13 TNIK TNRC18 TNS1 TNS2 TNS3 TOLLIP TOM1L1 TOM1L2 TOMM20 TOMM40L TOX2 TOX3 TP53BP1 TP53BP2 TP53I11 TP53INP1 TP53INP2 TPD52 TPGS1 TPP1 TRABD2A TRABD2B TRAF3IP2 TRAF5 TRAM2 TRDMT1 TRDN TREH TRIB2 TRIM11 TRIM2 TRIM21 TRIM22 TRIM25 TRIM36 TRIM45 TRIM46 TRIM56 TRIM6 TRIM69 TRIM71 TRIM74 TRIML2 TRIO TRIP10 TRIP4 TRMO TRMT11 TRMT44 TRMT61A TRMT61B TRO TRPA1 TRUB1 TSEN54 TSHZ1 TSHZ3 TSKU TSLIG3A TSPAN12 TSPAN13 TSPAN18 TSPAN5 TST TSTD2 TTC12 TTC13 TTC17 TTC3 TTC39A TTC39C TTI1 TTLL12 TUBA1A TUBA4A TUBB2A TUBB3 TUBE1 TUFT1 TUSC1 TUT4 TVP23C TWNK TWSG1 TXLNG UBE2L6 UCHL1 UCHL3 UGP2 UGT3A2 UGT8 UHRF2 ULK2 UMPS UNC13A UNC50 UNC5B UNC5D UNC93B1 UNG UPP1 URB1 URB2 USB1 USO1 USP28 USP3 USP30 USP32 USP44 USP45 USP51 UTF1 UTP15 UTP4 VAMP5 VAMP8 VANGL1 VASH1 VASH2 VASN VDAC2 VIM VIPR1 VIPR2 VLDLR VOPP1 VSIG10 WBP2 WDCP WDFY2 WDHD1 WDPCP WDR12 WDR13 WDR35 WDR36 WDR43 WDR45 WDR46 WDR62 WDR77 WFDC2 WHRN WIPF1 WIPF3 WLS WNK2 WNT3 WNT5A WSB1 WSCD1 WTIP WWC1 WWOX WWTR1 XKR8 XNDC1N XPO6 XPOT YBX2 YPEL3 YPEL5 ZBTB10 ZBTB12 ZBTB14 ZBTB21 ZBTB22 ZBTB24 ZBTB3 ZBTB40 ZBTB42 ZC3H12A ZC3H6 ZC3HAV1 ZCCHC24 ZDHHC1 ZDHHC22 ZDHHC23 ZFP36 ZFP36L2 ZFP42 ZFP57 ZFPM1 ZFTA ZHX1 ZHX2 ZIC2 ZIC3 ZKSCAN2 ZNF117 ZNF18 ZNF215 ZNF217 ZNF219 ZNF239 ZNF274 ZNF316 ZNF329 ZNF33B ZNF354A ZNF354B ZNF37A ZNF398 ZNF446 ZNF468 ZNF48 ZNF485 ZNF512 ZNF517 ZNF518B ZNF521 ZNF555 ZNF571 ZNF589 ZNF600 ZNF608 ZNF629 ZNF653 ZNF674 ZNF730 ZNF740 ZNF764 ZNF770 ZNF792 ZNF800 ZNF823 ZNF836 ZNF844 ZNF862 ZNF878 ZNF883 ZNRF3 ZSCAN1 ZSCAN18 ZSCAN31 ZSWIM4 ZSWIM5 ZSWIM6 ZSWIM8 ZXDB
